Paper: PMC11640160
Source: Rummagene, which extracts columns of genes from supplementary tables. Genes are given as human symbols even where the study used another organism, and not in the table's order.

Column: cancers-16-03933.nxml-Table_4-Biomarker
Genes (5): ACE AFP GOLM1 GPC3 SPP1
